Source: Rummagene, which extracts columns of genes from supplementary tables. Genes are given as human symbols even where the study used another organism, and not in the table's order.

Genes (5): PGS1, PISD, PRELID1, STARD7, TRIAP1
Column: v1.xml-Table_1-Unnamed_1

Genes (7): ATP23, LONP1, MIPEP, OMA1, PARL, XPNPEP3, YME1L1
Column: v1.xml-Table_2-Unnamed_1

Paper: PMC6989095
